Source: Rummagene, which extracts columns of genes from supplementary tables. Genes are given as human symbols even where the study used another organism, and not in the table's order.

Genes (1500): AARD, ABCA2, ABCA7, ABCB8, ABCC2, ABCC3, ABCC6, ABCG2, ABHD12B, ABHD15, ABHD17A, ABHD8, ACADS, ACAP3, ACBD4, ACD, ACHE, ACOT1, ACOT11, ACSL5, ACTL6B, ACTN4, ADA2, ADAM15, ADAMTS16, ADAP1, ADCY2, ADCY5, ADGRB1, ADGRB2, ADGRD1, ADGRG7, ADGRL1, ADRA2C, ADRM1, AFP, AGAP2, AGMAT, AGPAT2, AGR2, AGRN, AHDC1, AHNAK, AIFM2, AIP, AKR1B10, AKR1C3, AKR1D1, AKT1, ALDOB, ALG10B, ALG12, ALKBH4, ALKBH7, ALOX5, ALPK3, AMHR2, ANAPC11, ANAPC2, ANG, ANKRD13D, ANKRD29, ANKS4B, ANKUB1, ANO9, ANPEP, ANXA1, ANXA10, ANXA13, ANXA4, AP1M1, AP5Z1, APBA3, APBB1, APOA1, APOA2, APOB, APOC1, APOE, APOL4, APOL6, APOM, APRT, AQP1, ARFGAP1, ARHGAP18, ARHGAP27, ARHGAP33, ARHGAP45, ARHGAP8, ARHGDIA, ARHGDIG, ARHGEF16, ARHGEF18, ARHGEF4, ARHGEF5, ARL14, ARL2, ARMC5, ARMC6, ARRDC1, ARSA, ARSI, ARSJ, ASGR2, ASL, ASPH, ASPSCR1, ATAD3A, ATAD3B, ATG4D, ATN1, ATP13A1, ATP13A2, ATP1A2, ATP1A3, ATP2B2, ATP5F1D, ATP6V0D2, ATP6V0E2, ATP8B4, AURKAIP1, AXIN1, B3GALT4, B3GALT5, B3GAT3, B3GLCT, B3GNT2, B3GNT7, B4GALNT4, B4GALT2, BAD, BAIAP2, BAIAP3, BAK1, BBLN, BCAR1, BCAS1, BCL2L14, BCL3, BCL6, BCL9L, BET1L, BHLHE22, BIN1, BLNK, BLOC1S1, BLVRB, BNIP5, BOP1, BRAT1, BRF1, BRI3, BRME1, BRMS1, BRSK1, BSG, BTBD2, BTN3A3, C12orf57, C16orf96, C17orf107, C19orf25, C1QL4, C1QTNF1, C1RL, C1orf115, C1orf159, C20orf204, C2CD4C, C2orf72, C2orf81, C6orf132, CA12, CA2, CA4, CA5A, CABLES2, CACFD1, CACNA1H, CACNG2, CACNG3, CACNG7, CACTIN, CADM4, CALCR, CALY, CAMSAP3, CAPN1, CAPN10, CAPN12, CAPN15, CARD11, CARD19, CARD6, CASP4, CAT, CAVIN1, CC2D1A, CCDC102A, CCDC106, CCDC107, CCDC124, CCDC157, CCDC24, CCDC40, CCDC68, CCDC74A, CCDC9, CCS, CD151, CD177, CD302, CD320, CD9, CDC37, CDC42EP1, CDC42EP2, CDH12, CDH17, CDH23, CDH24, CDHR3, CDK10, CDK18, CDK2AP2, CDKN1A, CDR2L, CDT1, CDX1, CDX2, CEBPD, CELF3, CENPB, CEP170B, CERS1, CFAP91, CFTR, CHCHD10, CHD5, CHDH, CHID1, CHLSN, CHMP1A, CHMP6, CHPF, CHST3, CHSY3, CHTF18, CIAO2B, CIB1, CIC, CIMIP1, CIMIP2B, CIMIP6, CITED4, CKB, CKMT1B, CKMT2, CLASRP, CLCN7, CLDN1, CLDN19, CLDN3, CLDN4, CLDN5, CLDN7, CLIP2, CLPP, CLTB, CNN1, COASY, COL11A2, COL17A1, COL18A1, COL19A1, COL2A1, COL6A2, COL7A1, COL9A2, COPE, CORO1A, CORO1B, CORO7, CPLANE2, CPM, CPSF1, CPTP, CPXM2, CRB3, CREB3L1, CRELD2, CRIP2, CROCC, CRYBG2, CSDC2, CSF1R, CSK, CST1, CST3, CTSC, CTSD, CTSE, CTSH, CTU2, CTXN1, CUEDC2, CUL7, CXCL14, CXCL16, CXCL5, CYBA, CYBC1, CYC1, CYP1A1, CYP24A1, CYP2C18, CYP2C19, CYP2C9, CYP51A1, CYSTM1, CYTL1, D2HGDH, DAGLA, DAPK3, DBNDD1, DCAF15, DCDC2, DCHS1, DCT, DDX49, DDX54, DDX60, DEAF1, DECR2, DENND2D, DENND6B, DEPDC7, DGAT1, DGCR6L, DGKQ, DGKZ, DHRS11, DHX37, DIO2, DIO3, DIPK1B, DLG4, DLGAP3, DLK2, DMPK, DMRTA2, DMTN, DNAAF3, DNAAF4, DNAH3, DNAJC22, DOK4, DPEP1, DPM3, DPP4, DPP7, DPP9, DPYS, DRAM1, DRC11, DSC3, DSCAML1, DUOX2, DUS3L, DUSP5, DVL1, DYNC2I2, DYRK1B, E4F1, EBF4, ECE2, ECEL1, ECH1, ECHDC2, ECI1, ECSIT, EDF1, EDN1, EEF1A2, EEF1D, EGFL7, EHD1, EIF2S3B, EIF3G, EIF6, ELFN1, ELMO3, ELN, ELOB, ELOF1, ELOVL7, EMC9, EME2, EML2, EMX2, ENDOG, ENHO, EOMES, EPAS1, EPHA1, EPHA2, EPHB3, EPHB6, EPN1, EPPK1, EPS8L2, EPS8L3, ERAP2, ERMN, ESPN, ESRRA, ETHE1, ETV4, EVI5L, EXOSC4, EXOSC5, F12, F2, F2RL1, F5, FAAH, FAAP100, FABP1, FAM107A, FAM135B, FAM162B, FAM171A2, FAM174C, FAM181B, FAM234A, FAM89B, FAR2, FARSA, FASN, FASTK, FBLIM1, FBN3, FBXL15, FBXL19, FBXL6, FBXO2, FBXO44, FBXW5, FBXW9, FCHO1, FCSK, FER1L6, FEZF1, FEZF2, FGA, FGB, FGD3, FGF17, FGFR3, FGFR4, FGG, FHIP2B, FHL3, FILIP1L, FIS1, FKBP2, FKBP8, FLNB, FLNC, FLYWCH1, FLYWCH2, FMO5, FNDC10, FOXQ1, FRMD8, FRS3, FSCN1, FSD1, FURIN, FUT4, FZD4, FZR1, G6PC3, GABARAP, GABRA2, GABRG1, GABRG3, GADD45GIP1, GAL3ST3, GALE, GALK1, GALNT12, GALNT5, GAMT, GAS6, GASK1B, GATA5, GATM, GBP1, GBP3, GCGR, GCNT1, GCNT2, GCNT3, GDA, GDF15, GDF5, GET3, GFUS, GHDC, GIPC1, GLIS2, GLIS3, GLP1R, GLRA3, GLYATL2, GLYCTK, GNA11, GNB2, GPAA1, GPC1, GPNMB, GPR137, GPR160, GPR39, GPRC5A, GPRC5C, GPS1, GPSM1, GPX2, GPX4, GRAMD1A, GRB7, GRIK3, GRIK5, GRIN1, GRINA, GRK6, GRM4, GRN, GSDMD, GSTA2, GSTO1, GSTP1, GUCY2C, GUK1, H1-10, H1-4, H2AC15, H2AC25, H2AC8, H2BC26, H3C13, H4C11, H4C16, H4C5, H4C9, HABP2, HAGH, HAGHL, HAPLN1, HAVCR1, HDHD3, HEG1, HELZ2, HES4, HEXIM2, HGD, HHEX, HHLA2, HIP1R, HKDC1, HLA-A, HLA-C, HLA-DPA1, HLA-DPB1, HLA-DQB1, HLA-DRB1, HLA-DRB5, HMBS, HMGCS2, HMOX1, HNF4A, HNF4G, HOMER3, HPGD, HR, HRAS, HSD11B1L, HSD11B2, HSD17B2, HSF4, HSPA1A, HSPB1, HSPBP1, HTR1B, HTR1E, HYAL2, IAH1, IAPP, ICAM1, ID2, IDUA, IER3, IFI27, IFITM1, IFITM2, IGFBP6, IGFBP7, IGSF23, IGSF9, IHH, IKZF1, IL17RE, IL18, IL32, IL33, IL4R, IL6R, INF2, INO80B, INSM2, INTS1, INTS11, IQSEC3, IRF1, IRF2BP1, IRF3, IRF8, IRX1, IRX2, IRX3, IRX4, IRX6, ISLR2, ISOC2, ISX, ISYNA1, ITGA3, ITGA8, ITGB4, ITGB5, ITPR3, JADE2, JMJD8, JUNB, JUP, KAT2A, KATNB1, KAZALD1, KCNJ13, KCNK1, KCNQ2, KCTD12, KCTD13, KCTD17, KDELR3, KEL, KIF1A, KIF1C, KIFC2, KIFC3, KITLG, KLC2, KLHDC8B, KLHL17, KLHL25, KLHL35, KRT20, LAD1, LAMA1, LAMA3, LAMA5, LAMB1, LAMB2, LAMTOR2, LAMTOR4, LBX1, LCN15, LCT, LGALS2, LGALS3, LGALS3BP, LGALS4, LGR6, LHX1, LHX5, LIMD2, LIPE, LIPH, LLGL1, LLGL2, LMAN2, LMF1, LMF2, LMNA, LMNB2, LMTK1, LMTK3, LONP1, LRAT, LRCH4, LRFN4, LRP1, LRP10, LRP3, LRP5, LRRC14, LRRC24, LRRC31, LRRC32, LRRC34, LRRC45, LRRC73, LRRC75B, LRRIQ3, LRRN2, LRWD1, LSM7, LSR, LTBR, LY6H, LY75, LYPD1, LYPLA2, LYZ, LZTS2, MAB21L1, MAD1L1, MAFA, MALL, MALRD1, MAMDC4, MAN1C1, MAN2B2, MAP1LC3A, MAP1S, MAP2K2, MAP3K10, MAPK8IP3, MARCHF3, MAST1, MBD3, MCOLN1, MCRIP1, MED16, MED25, MEGF10, MEIS3, MEP1A, MERTK, METRN, METTL26, MFAP2, MFGE8, MFSD12, MGAM, MGAT4B, MGLL, MGST2, MIB2, MICAL2, MICALL2, MICOS13, MIDN, MIF, MIGA2, MIIP, MISP, MLLT1, MLST8, MMP1, MMP10, MMP11, MMP14, MMP15, MMP17, MMP24OS, MOSPD3, MPG, MPND, MPST, MPV17L, MRPL4, MRPL54, MRPS12, MRPS2, MRPS34, MS4A8, MSMB, MSRB1, MST1, MTSS2, MUC13, MUCL3, MVB12A, MVP, MXRA8, MYBBP1A, MYBPC1, MYG1, MYH7, MYH9, MYL3, MYL5, MYL9, MYO18A, MYO1C, MYOF, MYRF, MZT2A, MZT2B, NAA38, NACAD, NACC1, NACC2, NAGA, NAGLU, NAGPA, NAIP, NANOS3, NAPA, NAT14, NCAPH2, NCDN, NCLN, NDOR1, NDRG1, NDRG2, NDUFA11, NDUFA13, NDUFA3, NDUFB7, NDUFS6, NDUFS7, NDUFS8, NDUFV1, NECTIN2, NELFA, NELFB, NEURL4, NFIC, NFIX, NHERF1, NIBAN2, NICOL1, NINJ1, NIPAL1, NKD2, NMB, NME3, NMI, NMNAT3, NMRAL1, NOC2L, NOG, NOS1, NOS2, NOSIP, NOTCH3, NOTCH4, NPC1L1, NPDC1, NPY2R, NQO1, NR2C2AP, NR2E1, NR2F6, NRARP, NRXN2, NTHL1, NTMT1, NTN4, NTS, NUAK2, NUBP2, NUCB1, NUDT1, NUDT13, NUDT14, NUDT16L1, NUDT22, NYAP1, OBSCN, OLFM2, OPLAH, ORAI1, OSBPL5, OSBPL7, OSR2, OTUB1, OTX1, OVOL1, OXLD1, PACS2, PAFAH1B3, PAK4, PALM, PAQR4, PARD6A, PARP10, PARP3, PAX5, PAXX, PC, PCDH7, PCDHA10, PCDHA6, PCDHGB4, PCED1A, PCK1, PCK2, PCNX3, PCOLCE, PCSK5, PCSK9, PCYT2, PDE1A, PDE3A, PDGFA, PDGFB, PDZD7, PET100, PEX16, PEX6, PFKL, PGAP6, PGCKA1, PGGHG, PGLS, PHETA1, PHETA2, PHLDA3, PHPT1, PHYHIP, PICK1, PIDD1, PIEZO1, PIGQ, PIN1, PINLYP, PINX1, PIP5K1B, PIP5K1C, PITPNM1, PITX1, PITX2, PKD1, PKDCC, PKN1, PKP3, PLA2G12B, PLAAT5, PLAT, PLAUR, PLCD3, PLD1, PLD3, PLEC, PLEKHA4, PLEKHG4, PLEKHG5, PLEKHG6, PLEKHH3, PLEKHJ1, PLOD3, PLPP2, PLPPR3, PLTP, PLXNB1, PLXNB2, PMCH, PMM1, PNKD, PNKP, PNMA8B, PNPLA2, PNPLA6, PNRC2, POLD1, POLR2E, POLR2J, POLR2J3, POLR2L, POLRMT, POTEF, PPARGC1B, PPFIA3, PPL, PPP1R12C, PPP1R16A, PPP1R35, PPP1R37, PPP6R1, PRAME, PRDM1, PRDM16, PRDX2, PRDX5, PRKAR1B, PRKCSH, PRMT1, PRND, PRR12, PRR15L, PRR29, PRR5, PRRT2, PRSS22, PRSS35, PRSS8, PSD, PSMB8, PSMG3, PSTPIP2, PTAFR, PTCD1, PTDSS2, PTGER4, PTGES2, PTGFR, PTK2B, PTOV1, PTPN3, PTPN5, PTPRH, PTPRN2, PUF60, PUS1, PVR, PWP2, PXDC1, PYCR1, PYCR3, QNG1, QSOX1, RAB11B, RAB27B, RAB37, RAB3A, RAB3IL1, RAB40C, RABAC1, RABL6, RAC3, RAI1, RALYL, RAMP1, RANGAP1, RASEF, RASGRP2, RASGRP3, RASSF7, RBFOX3, RBM42, RBM47, RBP4, RCN3, REEP4, REEP6, REG4, RELB, RELL2, RELN, REM2, REXO1, RFNG, RFTN1, RFX1, RGPD2, RGS11, RHBDD2, RHBDD3, RHBDF1, RHOD, RHOF, RHOH, RHOT2, RHPN1, RHPN2, RIPK4, RLN2, RMI2, RNASE1, RNASEL, RNF123, RNF126, RNH1, RNPEPL1, ROGDI, RPE65, RPH3A, RPL35, RPL36, RPL8, RPS10, RPS19BP1, RPS28, RPS6KA1, RPS6KA4, RPS9, RPTOR, RPUSD1, RRBP1, RRP12, RRP7A, RRP9, RSPH1, RSPH9, RSPO3, RTP1, RUVBL2, S100A10, S100A14, S100A16, S100A9, S100P, SAC3D1, SACK1F, SACK1G, SAG, SAMD11, SAMD14, SAMD9, SAMHD1, SART1, SBF1, SBK1, SBSPON, SCAMP4, SCAND1, SCN4B, SCO2, SCRIB, SCRT1, SCUBE2, SCYL1, SDF2L1, SDF4, SEBOX, SELENOH, SELENON, SELENOP, SEMA3A, SEMA3B, SEMA3E, SEMA4B, SEMA6B, SEPTIN5, SERINC2, SERPINB1, SERTAD1, SETD9, SEZ6, SF3A2, SF3B5, SFRP4, SFRP5, SGK1, SGK3, SGSH, SGSM3, SGTA, SH2B2, SH3GL1, SH3GLB2, SH3TC1, SHANK3, SHARPIN, SHB, SHD, SHFL, SHH, SHISA4, SHISAL1, SHROOM1, SHROOM3, SI, SIGIRR, SIK1, SIPA1L3, SIRT6, SLC10A2, SLC12A5, SLC12A7, SLC12A8, SLC12A9, SLC13A4, SLC16A10, SLC17A4, SLC17A7, SLC17A8, SLC17A9, SLC19A3, SLC22A17, SLC25A1, SLC25A39, SLC26A3, SLC26A6, SLC27A3, SLC27A4, SLC27A5, SLC27A6, SLC29A4, SLC2A14, SLC2A4RG, SLC2A8, SLC30A10, SLC33A2, SLC34A2, SLC35C1, SLC37A1, SLC38A10, SLC38A12, SLC39A12, SLC39A13, SLC39A5, SLC3A1, SLC43A2, SLC44A3, SLC44A4, SLC45A1, SLC46A1, SLC4A2, SLC4A3, SLC4A4, SLC51B, SLC52A2, SLC5A5, SLC68A1, SLC6A20, SLC6A9, SLC75A1, SLC7A5, SLC7A7, SLC9A1, SLCO1C1, SLCO2A1, SLCO2B1, SLFN11, SLX9, SMAD6, SMAD7, SMIM24, SMIM29, SMN2, SMTN, SNAI1, SNAPC2, SNAPC4, SNCB, SOAT2, SORBS3, SOSTDC1, SOX17, SPATA20, SPATA2L, SPATC1L, SPHK2, SPHKAP, SPINDOC, SPINK1, SPMIP6, SPPL2B, SPRN, SPSB3, SPTBN2, SPTLC3, SQSTM1, SSH3, SSNA1, ST14, ST6GALNAC2, STAP2, STEAP1, STEAP3, STING1, STK11IP, STOM, STOML1, STRN4, STUB1, STX3, SULT1A2, SULT1B1, SULT1C4, SULT1E1, SULT2A1, SUN2, SYNGR2, SYT10, SYT5, SYTL2, TAF6L, TAGLN, TAP1, TAP2, TAPBP, TBC1D10A, TBL3, TBR1, TBX3, TCEA2, TCERG1L, TCF24, TCN1, TDO2, TEDC2, TELO2, TENT5B, TEPSIN, TESK1, TESK2, TEX26, TF, TFAP2C, TFF1, TFF2, TFPI, TFPT, TGIF1, THAP4, THOC6, THOP1, THRB, THTPA, TIGD3, TIGD5, TINAGL1, TINCR, TLCD3B, TLE6, TLL1, TLN1, TLR3, TLR4, TM4SF1, TM4SF4, TMEM115, TMEM129, TMEM139, TMEM141, TMEM150A, TMEM151B, TMEM160, TMEM161A, TMEM175, TMEM179, TMEM196, TMEM198, TMEM205, TMEM222, TMEM229A, TMEM229B, TMEM250, TMEM259, TMEM37, TMEM39B, TMEM51, TMEM59L, TMEM88, TMEM94, TMPRSS2, TMPRSS5, TMT1B, TMUB1, TNFAIP2, TNFRSF11A, TNFRSF11B, TNFRSF12A, TNFRSF1A, TNFRSF25, TNFRSF9, TNFSF4, TNNC1, TNNI3, TNRC18, TNS2, TNXB, TOE1, TOMM40, TP53I13, TP73, TPD52L1, TPPP3, TPRA1, TPRN, TRAF2, TRAF7, TRAPPC14, TRAPPC6A, TREX1, TRH, TRIB3, TRIM22, TRIM28, TRIM46, TRIP6, TRMT1, TRMT2A, TRPM4, TRPM6, TRPV6, TSKU, TSPAN15, TSPAN4, TSPAN8, TSPOAP1, TSSC4, TST, TTLL12, TTR, TTYH1, TTYH3, TUBB4B, TUBGCP6, TWF2, TXK, TYR, TYRO3, TYRP1, U2AF2, UACA, UBALD1, UBALD2, UBE2S, UBTD1, UBXN6, UGT2B11, UGT2B15, UGT2B17, UGT2B4, UGT3A1, UGT8, UNC45A, UNC5A, UNC5B, URAD, USE1, USH1C, VAX1, VEGFB, VGF, VILL, VPS18, VPS28, VPS51, VPS9D1, VSIR, VSTM2L, VWF, WASHC2A, WDR18, WDR24, WDR38, WDR97, WFIKKN2, WFS1, WNT11, WNT7B, WTIP, WWC1, YDJC, YIF1A, YIF1B, ZBTB12, ZBTB17, ZBTB45, ZBTB48, ZBTB7B, ZC3H12A, ZC3H3, ZDHHC1, ZFPL1, ZMAT5, ZMIZ2, ZMYND10, ZMYND12, ZNF205, ZNF280A, ZNF335, ZNF358, ZNF362, ZNF385B, ZNF408, ZNF513, ZNF574, ZNF593, ZNF598, ZNF646, ZNF653, ZNF681, ZNF718, ZNF775, ZNF784, ZNF787, ZSWIM8, ZYG11A, ZYX
Column: 41467_2021_22843_MOESM6_ESM.xlsx-Table_S1_H126D_Downregulated_Ge-Symbol
Caption: To evaluate the impact of HNF**1**  Supplementary Data 1

Genes (250): ABCD3, ABHD15, ACLY, ACSM3, ACVR2A, ADGRG6, ADGRG7, ADGRL2, AGTR1, AKAP7, ANKRD30BL, ANKRD31, ANKRD46, ANKS4B, AP2A2, AREG, ARHGEF26, ARID5A, ARPC2, ASPM, ATP1B1, ATP9A, BAAT, BCL11A, BCL7A, BDKRB1, BEND3, BMP2, BRCA1, BRINP3, C1orf105, C1orf141, C1orf226, C6, CACNB2, CAPZA2, CARTPT, CBFA2T2, CBR4, CCDC184, CCDC34, CCNG1, CCR8, CD2AP, CD96, CDH11, CDH6, CDK14, CEP350, CEP44, CNOT11, CNTN5, CNTNAP2, COQ10B, COX7B2, CPHXL, CPM, CSMD3, CSNK2A3, CTAGE1, CYP2C18, DAPK1, DDAH1, DEPTOR, DHRS2, DHX15, DIS3L2, DLG2, DNAAF9, DSG1, EHF, ELF3, EMILIN2, ENKUR, ENPP6, ETV3, EXT1, FABP7, FAM107B, FAM47E, FAM47E-STBD1, FGA, FGFR4, FLRT3, FOXA1, FOXP1, FRMD4A, FZD8, GAS2, GATA6, GCNT1, GLIS3, GLS, GNPAT, GPC1, GPR39, GRAMD1B, GRAMD1C, HINT1, HMGCLL1, HNF1A, HNF4A, IL17RE, IL36R, INO80D, INPP4B, IQCB1, IQGAP2, KLF5, KSR1, LAMA1, LDHAL6B, LNX1, MAB21L3, MAP2, MAP3K20, MAP3K9, MED18, MIPOL1, MPP7, MRPS33, MSH5, MTRR, MYL4, MYO1D, NAV2, NCAM2, NDRG1, NEDD4L, NFKBIZ, NHSL1, NR5A2, NRARP, NTNG1, NTS, NXPE1, OPCML, OTOL1, PACRG, PAG1, PAK4, PALS2, PARD6B, PCED1B, PDE4D, PDGFA, PDP1, PDZD8, PGCKA1, PIEZO2, PIK3R3, PLPPR4, POLR2M, POU1F1, PRAG1, PROKR1, PRR16, PSPC1, PTP4A1, PTP4A2, PTPN14, PTPRZ1, RAB28, RAB31, RAI14, RASSF10, RBPMS, RFPL4B, RHOB, RIOK2, RNF19B, ROBO1, ROBO2, RPL10L, RPL13, RPL5, RPS29, RPS9, RREB1, RTN4, RUMY4, S1PR1, SEL1L, SEMA4G, SENP8, SERINC2, SH3RF2, SLC12A2, SLC19A3, SLC22A2, SLC25A51, SLC39A10, SLC3A1, SLC40A1, SLC41A2, SLC44A1, SLC5A4, SLC7A13, SMAD5, SMLR1, SNRPE, SNX16, SOAT1, SPATS2L, SPG21, SPMIP4, SPRED2, SRI, SRP19, STAG1, SULT1E1, SUSD1, SVIL, TACC1, TAS2R20, TBC1D32, TCF7L2, TDRD7, TGFBR2, TIMP4, TLE4, TM4SF4, TMEM17, TNFSF18, TP53TG3, TRIOBP, TRNP1, TRPM6, TSPAN8, TTC8, TTLL6, TUSC3, TYRP1, UBAP2, UGDH, UGT2B15, UGT2B4, UNC45B, USF3, USP25, VSIG10, VWA8, WNT5A, XPR1, XTBD1, YAP1, ZC3H12C, ZFP36L2, ZNF718, ZSWIM2
Column: 41467_2021_22843_MOESM10_ESM.xlsx-Table_S5_Differentially_Bound_T-Nearest_Ensembl
Caption: WT HNF1A but not by HNF1A H126D mutant protein (Fig. 4c and Supplementary Data **5**)  Supplementary Data 5

Genes (252): ABCD3, ABHD15, ACLY, ACSM3, ACVR2A, ADGRG6, ADGRG7, ADGRL2, AGTR1, AKAP7, ANKRD30BL, ANKRD31, ANKRD46, ANKS4B, AP2A2, AREG, ARHGEF26, ARID5A, ARPC2, ASPM, ATP1B1, ATP9A, BAAT, BCL11A, BCL7A, BDKRB1, BEND3, BMP2, BRCA1, BRINP3, C1orf105, C1orf141, C1orf226, C6, CACNB2, CAPZA2, CARTPT, CBFA2T2, CBR4, CCDC184, CCDC34, CCNG1, CCR8, CD2AP, CD96, CDH11, CDH6, CDK14, CEP350, CEP44, CNOT11, CNTN5, CNTNAP2, COQ10B, COX7B2, CPHXL, CPM, CSMD3, CSNK2A3, CTAGE1, CYP2C18, DAPK1, DDAH1, DEPTOR, DHRS2, DHX15, DIS3L2, DLG2, DNAAF9, DSG1, EHF, ELF3, EMILIN2, ENKUR, ENPP6, ETV3, EXT1, FABP7, FAM107B, FAM47E, FAM47E-STBD1, FCGBP, FGA, FGFR4, FLRT3, FOXA1, FOXP1, FRMD4A, FZD8, GAS2, GATA6, GCNT1, GLIS3, GLS, GNPAT, GPC1, GPR39, GRAMD1B, GRAMD1C, HINT1, HMGCLL1, HNF1A, HNF4A, IL17RE, IL36R, INO80D, INPP4B, IQCB1, IQGAP2, KLF5, KSR1, LAMA1, LDHAL6B, LNX1, MAB21L3, MAP2, MAP3K20, MAP3K9, MED18, MIPOL1, MPP7, MRPS33, MSH5, MTRR, MYL4, MYO1D, NAV2, NBPF8, NCAM2, NDRG1, NEDD4L, NFKBIZ, NHSL1, NR5A2, NRARP, NTNG1, NTS, NXPE1, OPCML, OTOL1, PACRG, PAG1, PAK4, PARD6B, PCED1B, PDE4D, PDGFA, PDP1, PDZD8, PGCKA1, PIEZO2, PIK3R3, PLPPR4, POLR2M, POU1F1, PRAG1, PROKR1, PRR16, PSPC1, PTP4A1, PTP4A2, PTPN14, PTPRZ1, RAB28, RAB31, RAI14, RASSF10, RBPMS, RFPL4B, RHOB, RIOK2, RNF19B, ROBO1, ROBO2, RPL10L, RPL13, RPL5, RPS29, RPS9, RREB1, RTN4, RUMY4, S1PR1, SEL1L, SEMA4G, SENP8, SERINC2, SH3RF2, SLC12A2, SLC19A3, SLC22A2, SLC25A51, SLC39A10, SLC3A1, SLC40A1, SLC41A2, SLC44A1, SLC5A4, SLC7A13, SMAD5, SMLR1, SNRPE, SNX16, SOAT1, SOD2, SPATS2L, SPG21, SPMIP4, SPRED2, SRI, SRP19, STAG1, SULT1E1, SUSD1, SVIL, TACC1, TAS2R20, TBC1D32, TCF7L2, TDRD7, TGFBR2, TIMP4, TLE4, TM4SF4, TMEM17, TNFSF18, TP53TG3, TRIOBP, TRNP1, TRPM6, TSPAN8, TTC8, TTLL6, TUSC3, TYRP1, UBAP2, UGDH, UGT2B15, UGT2B4, UNC45B, USF3, USP25, VSIG10, VWA8, WNT5A, XPR1, XTBD1, YAP1, ZC3H12C, ZFP36L2, ZNF718, ZSWIM2
Column: 41467_2021_22843_MOESM10_ESM.xlsx-Table_S5_Differentially_Bound_T-Gene_Name
Caption: WT HNF1A but not by HNF1A H126D mutant protein (Fig. 4c and Supplementary Data **5**)  Supplementary Data 5

Paper: PMC8149827 (part 2 of 2)
